Paper: PMC12706669
Source: Rummagene, which extracts columns of genes from supplementary tables. Genes are given as human symbols even where the study used another organism, and not in the table's order.

Column: fnmol-18-1666795.nxml-Table_3-Granin_gene
Genes (6): CHGA CHGB SCG2 SCG3 SCG5 VGF
